Gene lists read by software from the paper's tables and supplementary files (Rummagene). Names were converted to human gene symbols, whatever the organism studied; row order is not kept.

Genes (11): ASCL2, BCAT1, BCL6, CHCT1, CPNE8, GALNT13, HAAO, HNF1B, NTM, PCDHB12, SHANK1
Column: v1.xml-Table_2-Gene

Paper: PMC7710556
